Source: Rummagene, which extracts columns of genes from supplementary tables. Genes are given as human symbols even where the study used another organism, and not in the table's order.

Genes (14): C1QL4, C1QTNF7, C1QL1, C1QTNF9, C1QTNF12, C1QL2, C1QTNF6, C1QTNF2, C1QTNF4, ERFE, C1QL3, C1QTNF8, C1QTNF3, C1QTNF1
Column: v1.xml-Table_1-Name

Genes (16): ERFE, ADIPOQ, C1QTNF6, C1QTNF4, C1QTNF1, C1QTNF2, C1QL2, C1QL1, C1QTNF9, C1QL3, C1QTNF8, C1QTNF12, C1QL4, C1QTNF7, C1QTNF5, C1QTNF3
Column: v1.xml-Table_1-Gene_symbol

Paper: PMC13725360
